Source: Rummagene, which extracts columns of genes from supplementary tables. Genes are given as human symbols even where the study used another organism, and not in the table's order.

Genes (16): IL13, IL3, IL4, IL1RN, IL6, IL5, CSF3, IL7, IL2, IL9, VEGFA, IL17A, IL15, IL10, FGF2, EGF
Column: fmed-09-869976.nxml--Cytokines
Caption: IL-12p70, IL-17A, TGF-a, TNF-β, IFN-g. A complete dataset of cytokine concentration is summarized in **Table 1**  Summary of cytokines measured by multiplex bead immunoassay (ng/ml)TNF-αIFN-α2IFN-γIL-2IL-12p70IL-7TNF-βIL-12p40IL-15IL-10IL-13IL-9IL-5IL-4IL-3IL-17AsCD40LIL-6IL-1aIL-8IL-1raIL-1bPDGF-AAPDGF-AB/BBFLT3lGCSFEGFVEGFGM-CSFTGF-αFGF-2

Paper: PMC9136239
